Paper: PMC12721125 (part 153 of 164)
Source: Rummagene, which extracts columns of genes from supplementary tables. Genes are given as human symbols even where the study used another organism, and not in the table's order.

Column: peerj-13-20467-s006.xlsx-c5_go_v2023_2_Hs_symbols-Unnamed_1294
Genes (76): PDHX, SYNGAP1, SMAD4, STK38, WNT10B, RP1, SPHK1, RNF135, PIK3CG, RAX, PRKCB, STAP1, SFRP2, SLF2, SPINK5, SYNJ2BP, SLC27A4, XRCC5, RAF1, PTGER4, PSMD10, RNF185, SERPINE2, PWWP3A, RGS9BP, RNASE3, ST3GAL6, TPGS1, POT1, UBE3C, RNF10, UVRAG, TBK1, PSMD14, SLC30A7, SLC43A3, ZNF678, TUBA1C, RMI1, SPTB, SIGLEC1, PTTG1, THUMPD3, ZNF284, THBS1, SLC30A5, QARS1, TRIM32, VANGL2, TFAP4, POLR3F, PLXND1, SYT17, ZCCHC13, SYT2, RPS3, ZNF16, SEMA6C, USP8, ZNF582, UQCRB, RBKS, SYCE2, OGT, PURA, STN1, RAB27A, WNT5A, VNN1, PCK1, QRFPR, TNFRSF4, SYNGR2, SLC4A8, VASH1, VASH2

Column: peerj-13-20467-s006.xlsx-c5_go_v2023_2_Hs_symbols-Unnamed_1295
Genes (75): TBXA2R, ZNF236, RHBDF2, SMAD5, STK38L, SYVN1, ZNF286A, SYNGR3, PCK2, OLA1, TFCP2, USP9X, THOC1, SIGLEC10, PTTG2, SYNJ2BP, PRKCD, SFRP4, PSMD2, VEGFA, RPS6KA1, PUS10, RNASEK, SPTBN1, ZNF679, RALA, POLR3G, SYCE3, SLC44A1, UBE3D, TIA1, RNF138, TPGS2, SPHK2, ZCCHC4, RNASE4, PML, VCAN, WNT4, SYNRG, XRCC6, POTEE, PTGFR, TRIM37, VASP, VAV1, PSMD14, ST6GALNAC3, ROBO1, SLC30A8, SYT3, TUBA3C, WNT9B, RNF5, SLC51B, RAB27B, SPOCK1, STON2, PYGO2, ZNF587B, SLIT2, RAX2, TNFSF11, RP1L1, PIK3R1, PDK1, RABGEF1, RECQL, SLC35D3, VPS11, RAB10, UQCRC1, STAT1, SERPINF1, SEMA6D

Column: peerj-13-20467-s006.xlsx-c5_go_v2023_2_Hs_symbols-Unnamed_1296
Genes (73): RPS6KA2, ZNF589, SPTBN2, RECQL4, PUS7, VAV3, RNF14, ZNF680, RPGRIP1, OLAH, RALB, RNASE6, RAB29, SLU7, THOC5, VDR, SLC33A1, PDK2, WWTR1, SGPP1, ROMO1, PYM1, ST6GALNAC4, STAT3, TAP1, SYCP1, RAB13, VPS13A, SYNJ1, PODN, PSMD3, PRKCE, SLC44A2, SLC7A11, SPOCK2, RNF135, SMAD3, PIK3R3, ZFP36, TFCP2L1, UBE4A, STOX1, PSME4, VEZT, SYS1, SEMA7A, TPM1, STON1, VAMP1, PDE10A, RB1, WNT5A, ZNF277, POTEF, ROBO2, RABL3, VEGFB, UQCRC2, YBX1, PTGIR, TNFSF4, TMBIM6, SYT4, SIGLEC11, SPI1, POLR3H, TEK, RHOA, SETD5, TRIM38, TUBA3D, SMAD6, SLC4A4

Column: peerj-13-20467-s006.xlsx-c5_go_v2023_2_Hs_symbols-Unnamed_1297
Genes (76): TNKS, XDH, POTEI, STON2, VCAM1, PIM1, RECQL5, SMG9, TMTC1, RPS27A, SYNJ2, ZNF596, SMARCA4, VEGFA, SMAD7, SH3GL3, YBX3, RHOH, ROCK1, SEZ6, VAMP2, ZFP36L1, SLC35A1, SUB1, RBBP4, TFDP1, WRAP73, TUBA3E, PRKCI, ZNF287, SIGLEC12, RAC1, RNASE7, TELO2, POLR3K, SPINK5, UBE4B, RORA, PTEN, PODXL, THY1, SLC44A3, SLC7A6OS, SYT4, PSMD4, VPS25, VEGFC, RAMP3, SLC6A3, RAB2B, TAP2, OMA1, PYCARD, TADA2A, PUM1, SEPTIN2, STC1, PDK3, PDE11A, ZNF681, RAB14, VLDLR, SYCP2, SPOCK3, PTH1R, SPTBN4, RNF146, TPM2, RPS6KA3, ZNF35, UQCRFS1, ST6GALNAC5, TRIM5, RAB29, RPGRIP1L, SZT2

Column: peerj-13-20467-s006.xlsx-c5_go_v2023_2_Hs_symbols-Unnamed_1298
Genes (74): RPS3, UBL4A, PTH2R, SYT7, ZNF296, STRN, ST6GALNAC6, TADA3, RPL24, TUBA4A, TAFA1, PODXL2, SPN, XIAP, PDK4, SMARCA5, TIMP3, RBBP7, RAB31, VCL, SLC44A4, SFRP5, WRN, ZNF580, SMO, STC2, PDE2A, RAB32, SYCP2L, RIF1, RET, ONECUT1, SPRED1, YES1, ZNF682, TOE1, PYDC1, SLC7A5, VSIG1, VEGFB, RNF167, VAMP3, PRKCQ, SLC35A2, PTGER4, SMARCC1, SPTBN5, VPS28, RAP1A, TFDP2, PIM2, RPS6KA4, ZFP36L2, PUM2, TAPBP, SUMO1, POMGNT1, SLC8B1, TNKS2, RACGAP1, POTEJ, TERF2, SEPTIN6, TPM3, RP1, VEGFD, SIGLEC14, RNASE8, TRIM52, ROCK2, SYNJ2BP, SH3RF1, ZNF599, PSMD5

Column: peerj-13-20467-s006.xlsx-c5_go_v2023_2_Hs_symbols-Unnamed_1299
Genes (74): SGK1, PDE4A, RAP1B, TUBA4B, ZNF385A, SURF2, SYTL1, TRIM62, SRC, VPS35, TNP1, SHANK3, RAB33B, VEGFC, STRN4, SYCP3, VEGFA, SMPD1, XPC, PTK2B, SEPTIN7, SYNRG, XRCC5, ST8SIA1, UBL7, SMARCB1, RP1L1, TKFC, SPNS2, RIN3, TAFA3, TAFA5, SPRY1, TFDP3, SLCO1B1, RAB35, ROR2, TAPBPL, TP53, PIM3, RBM14, PRKCZ, PTGIS, POMT2, RNF19A, RACK1, SLC9B2, STOML2, UQCRH, TERF2IP, SMURF1, RPS6KA6, ZNF592, RAB38, PSMD6, WASF2, RFC1, ZNF608, PYDC2, ZNF683, SLC35A3, PDXK, PYHIN1, RPS6KA5, TPM4, SIGLEC16, OPA1, SLC44A5, RNASE9, VAMP7, YTHDF1, VPS25, POMGNT2, ZNF3

Column: peerj-13-20467-s006.xlsx-c5_go_v2023_2_Hs_symbols-Unnamed_1300
Genes (75): SURF6, TUBA8, SLC35A4, SYDE1, RFC2, RPS6KA6, STRAP, TOB1, SMURF2, TPPP, VEGFB, RPE65, SRCIN1, TRIM8, SLC45A1, PTK7, PSMD7, PPARA, SIGLEC5, RRAS, ZNF703, RNF207, ZNF540, YTHDF2, ST8SIA2, RAB3A, SHANK1, SLCO1B3, RAPGEF2, UBQLN1, POU1F1, PRKD1, POSTN, RBM15, TAS2R16, XPO1, VCAN, VEGFD, ZNF30, STX11, RIOK3, TFE3, RAB7A, VPS36, RPS6KB1, TLE1, TAL1, ZNF614, RORA, SHB, TEX15, RNASEK, TP53RK, SYP, ZNF684, PTGS2, RAB8A, XRCC6, RAB11A, SPRY2, UQCRHL, VRK1, SEPTIN9, OSBP, SYTL2, SPON2, SLU7, SNAI1, WDPCP, PELO, PINK1, RAD51, SMIM20, PDE4B, PYM1

Column: peerj-13-20467-s006.xlsx-c5_go_v2023_2_Hs_symbols-Unnamed_1301
Genes (75): TBC1D20, STUB1, PTPN6, RIPK1, ZNF687, RAPGEF4, RABGEF1, WDR73, ZNF619, RAB11FIP3, TAPT1, TUBAL3, PDE4D, SHH, RBM20, RPH3AL, SMN1, SUV39H1, RNASEL, POTEE, RAC1, TPPP2, OSBPL1A, ST8SIA3, SERPINF1, VPS37A, PTK2B, TPRKB, TOB2, UQCRQ, RACK1, RNF213, PIP, SIGLEC6, PEMT, UBQLN2, SYS1, VEGFC, SPRY3, SNAI2, RFC4, SNCA, SHANK2, XRCC2, SYTL3, RAD9A, SYNE1, VRK2, TFIP11, TLE2, ZNF300, RPUSD3, SLC45A2, ZNF598, SPPL2A, PSMD8, RPS19, YTHDF3, TRIP11, PRKDC, RPS6KB1, PPARD, RRAS2, RAB3B, SMAD2, VEZF1, POU2F1, YEATS2, SRF, SLCO2B1, TFEB, VEZT, SLC35A5, TANC2, STX12

Column: peerj-13-20467-s006.xlsx-c5_go_v2023_2_Hs_symbols-Unnamed_1302
Genes (75): TLE3, USE1, RFC5, RPUSD4, RNASET2, RPL13A, TBC1D23, RACK1, SYTL4, SLFN12, TRIP13, POTEF, SNCA, SMAD3, ZNF302, YES1, RIPOR2, TP53, ST8SIA4, TPPP3, SPPL2B, RAD51, RPS6KB2, SMN2, RAB11FIP4, PER1, XRCC3, SHOC2, RBM22, ZC3H12A, TBC1D24, UBQLN3, SUZ12, RAC1, OSBPL2, TFPI, SIGLEC7, RPS3, TUBB, STX16, PDE5A, PRKN, RAF1, RNF220, PIP5KL1, RSPO2, SPRY4, VEGFD, SYT6, STX1B, TFEC, SLC35B2, PTPRA, VHL, TRA2A, PSMD9, ZNF620, VIM, SLC45A3, VRK3, POU2F2, RAPSN, PTN, SYT1, VPS37B, RAB3C, WHRN, ZNF688, SRGAP2, SNF8, SERPINI1, ZNF706, PPARG, TAOK1, SHANK3

Column: peerj-13-20467-s006.xlsx-c5_go_v2023_2_Hs_symbols-Unnamed_1303
Genes (72): UTRN, SLC35B3, SLC45A4, POU2F3, SYNE1, PSME1, SMYD3, TRA2B, TBL2, SNX12, UBQLN4, YWHAB, PER2, SETX, SYTL5, TAC1, PDE6C, TPR, RACK1, POTEI, PTPN1, VIL1, RPS14, RPS6KC1, SPPL3, RAF1, SMO, PPBP, RPS6KA1, RAB3D, SYT10, ST8SIA5, TAOK2, RRM1, TLE4, RITA1, OSBPL3, TRIP4, TFPT, SRGAP2C, PTPRB, RBM23, VIP, ZCCHC13, SLFN13, ZNF689, SNCB, RTN1, RNF43, WWC1, VTN, SPTSSB, STX19, RNF125, ZNF639, TBX18, TUBB1, RASD2, SHOX2, SHISA7, ZNF304, RAB35, VPS37C, YTHDC2, RAD17, SIGLEC8, PRLH, SYK, RALBP1, RFK, PITX3, TP53BP1

Column: peerj-13-20467-s006.xlsx-c5_go_v2023_2_Hs_symbols-Unnamed_1304
Genes (73): SLFN14, TGIF1, SHTN1, ZNF311, RAD21, RPS6KL1, SYT11, UVRAG, SS18, VLDLR, TRDMT1, TBXAS1, POTEJ, YTHDF2, RALGAPA1, ZCCHC4, PPM1B, ROR2, TP63, ZNF641, SHROOM4, SNX33, TUBB2A, RBM24, YWHAE, PTPN11, PFAS, ST8SIA6, RASGEF1A, ZC4H2, PKHD1, PRMT5, RTN3, SMURF1, RAD18, PDE6G, TAC3, OSBPL5, SLC46A1, SLC35B4, RAB3GAP1, SNX6, SYNDIG1, VPS37D, UBQLNL, TAOK3, POU3F1, VPS35, SNAP23, RPS17, TAF1, STX1A, PTPRC, TBX2, RPTOR, TGFB1, TRPS1, RAB6C, RMI2, RHOBTB3, ZNF69, RRM2B, SIGLEC9, TLE5, PSME2, SPTA1, RAMP1, SRC, TPT1, WARS1, SYVN1, RNF135, SEZ6

Column: peerj-13-20467-s006.xlsx-c5_go_v2023_2_Hs_symbols-Unnamed_1305
Genes (73): UBR1, PTPN2, PTPRD, RNF166, POU3F2, SLC46A2, VPS4A, SIPA1, VSIR, TRIM71, RIGI, SLIRP, TAC4, TBC1D23, SMYD3, ZNF316, TPR, SF3A2, SNX9, TECR, SYNE1, ZBED3, RPTOR, RALGAPA2, PKN1, SNAP25, RABGAP1, STX1B, RPH3A, RBM3, SIGLEC15, RPS19, TLE6, TGIF2, TRRAP, WDFY2, PPP1R11, PRNP, PGAP1, SLC35C1, TAMALIN, VSTM5, SSH1, STAR, SRCIN1, SYT12, PSME3, RRAS, RSAD1, PDE6H, ZNF691, RAN, ZER1, RTN4, ZNF653, RNF113A, SRC, RAMP2, SOCS2, RAB4A, SIX1, RASGRF1, OSBPL6, TPX2, ZDHHC17, RAD21, TGFB2, TAF13, VAC14, VNN1, TBX20, YWHAG, TUBB2B

Column: peerj-13-20467-s006.xlsx-c5_go_v2023_2_Hs_symbols-Unnamed_1306
Genes (73): POU3F2, VPS4B, PGAP2, RAB4B, VPS35, SIX3, RAD21L1, TRAF2, TLE7, POU3F3, TGIF2LX, PDGFRA, RNF185, PRPF8, RPH3AL, PSME4, RSKR, VTI1A, RIMKLA, TBC1D24, ZFYVE19, SYT1, PTPN22, TEPSIN, TGFBR3, SNAP23, SOCS3, ZBED3, SFRP1, TSG101, TAF15, TRIT1, TRAPPC12, RREB1, RBMX, TACR1, SSH2, RASGRF2, ST3GAL4, ZNF317, TANC2, PPP1R14B, SMCR8, OSBPL7, RACGAP1, SIRPA, SOCS4, PKN2, ZNF658, STX2, ZFAND2A, SRGAP2, RALGAPB, SYT13, RTN4IP1, ZNF692, PTPRE, RPS24, RNF115, UBR2, STARD3, RARA, RAMP3, RSAD2, WEE1, ZBTB17, SLC46A3, SLC35H1, SIK1, TBX21, VAMP1, TUBB3, VTN

Column: peerj-13-20467-s006.xlsx-c5_go_v2023_2_Hs_symbols-Unnamed_1307
Genes (73): SIX6, VPS54, SMG1, VSIR, STAP1, POU3F3, TLR4, RAN, RALGPS1, VAMP2, RSAD2, RTL10, PTPRF, SFRP2, PSEN1, TRAF3IP2, ZNF695, OSBPL9, SSBP1, SSH3, ZNF319, UBR3, RBMXL1, ZMYND10, TGIF2LY, TBCD, TSHZ1, SLC47A1, ZNF668, RTN4R, SIN3A, TAOK2, SNAP29, PLA2G1B, RACK1, SLC35D1, RNF125, TESPA1, TRMO, PGAP3, WAS, RIMKLB, SIRPB1, SOCS5, ZC3H12A, THBD, PPP2CA, STX3, RNF19B, TRIM21, RAD23A, SYT15, WDFY3, ZFP91, RPS12, SOD1, RSPO1, SNAP25, SYTL1, TACR2, TAF1A, RAB5A, PSMF1, WEE2, POU3F4, ZCWPW1, RPS6, RASGRP1, TBX3, RB1, STARD4, PDGFRB, TUBB4A

Column: peerj-13-20467-s006.xlsx-c5_go_v2023_2_Hs_symbols-Unnamed_1308
Genes (72): RAB5B, SSNA1, SNAP47, ZNRF2, SYTL2, TBCE, RTRAF, RBMY1A1, ZNF32, PTPRK, RAMP3, ZYG11B, PGAP4, RTN4IP1, RIOK1, TAP1, ZFP91, TRAF5, VAMP3, SIRPG, ZNF696, SLC47A2, SYT17, PSMD14, SLC11A2, TACR3, OTC, RASGRP4, RRAGA, RNF213, SMG5, WDR19, PLA2G3, TUBB4B, RANGAP1, PTGES3, STX4, WNK1, RTN4, ZFP36L1, RBL1, VSTM2A, STAT1, PTPRG, ST18, RTN4RL1, TEX2, TLR6, TSHZ2, WAC, RAD23B, SLC35D2, SINHCAF, PPP2R3C, TRIM25, TRMT1, RAD1, POU4F1, UBR4, THBS1, PDIK1L, RPS6KA1, SOD2, RNF126, TGM2, ZNF669, TBX5, WASHC1, SGK1, STAT5B, SOCS6, TAF1B

Column: peerj-13-20467-s006.xlsx-c5_go_v2023_2_Hs_symbols-Unnamed_1309
Genes (71): STS, SKAP1, RPS6KA2, PSPH, RIOK2, SLC35D3, ZFP36L2, WDR26, RAP1A, POU4F2, PPARD, RBL2, TAF1C, RAB7A, PLA2R1, TAP2, TRMT10A, RAD17, SYT2, TAF1L, STAT2, RXRA, PPP6C, TRIM32, RTN4RL2, SLC49A3, TRAF6, VSTM5, TUBB6, SLC12A5, WNK2, UBXN1, RUBCN, THOC1, RASL10B, SMG6, RAD51, TBR1, ZNF320, TSHZ3, SNAP29, ZFYVE28, RBMY1B, RUFY3, RRN3, WDR47, SIRT1, TLR9, TEX264, OTOG, SNAP91, PTPA, RNF149, WASL, PDK1, THAP1, ZNF674, TBXA2R, RANBP9, VAMP4, STX6, SORL1, ZNF697, PTPRS, PTPRH, SGSM3, SYTL3, RNF216, SSX2IP, PGM2, SON

Column: peerj-13-20467-s006.xlsx-c5_go_v2023_2_Hs_symbols-Unnamed_1310
Genes (71): OTOGL, S100A1, WFS1, UBXN10, RAP1A, SYTL4, SLC35E1, RAB8A, PLAC8, PPARG, WDR77, TBX20, PQBP1, PGM3, RNF152, SOX10, RPS6KA3, SIRT2, SLC17A8, SLAMF1, WNK3, RUNX1, STX7, STAT3, TRDMT1, RUFY3, ZGPAT, STAG1, PDK2, TGFA, RBMY1D, SYT3, SMG7, TMBIM1, POU4F3, TAF4, TSTD1, TCF7, RRP8, SNCA, PTPRK, ZNF322, RUNX3, RAD18, ZNF699, PYCARD, RAP1B, PTTG1, ZFYVE19, SOX2, RAG2, SH2B1, PTAFR, TARDBP, WDPCP, RBM10, RASSF2, VAMP7, TUBB8, STUB1, RIOK3, TAF1D, TRMT10B, SNAP91, VWC2, SLC4A1, ZNF675, THOC5, TRIM5, RNF26, THAP11

Column: peerj-13-20467-s006.xlsx-c5_go_v2023_2_Hs_symbols-Unnamed_1311
Genes (69): TUBB8B, TWIST1, RUNX2, TBX6, ZNF592, PLAGL1, RB1CC1, RAP1B, VWC2L, SYTL5, OXCT1, TRMT10C, PTTG1IP, SLC4A10, RBMY1E, RPS6KB1, RNF31, RNF167, RIPK1, PPBP, WDR81, SNAPIN, TBC1D10A, ZNF324, PTCH1, VAMP8, RAN, PRB3, RYK, ZNF684, STAT5B, WHRN, ZNF7, TAF4B, STXBP1, TGFBI, PYDC1, TRIM54, SH3BP1, PGRMC1, WNK4, SMG8, THAP5, STIM1, TCIM, PTPRM, SYT4, SLC1A1, TRERF1, SNIP1, STAG2, SLAMF7, UBXN11, SIRT6, WDR1, RUNX1, RTN4, RBM20, SOX2, ZFYVE26, SOX7, PDK3, SULT1A1, S1PR4, THY1, RAB8B, POU5F1B, TMBIM6, RAD21

Column: peerj-13-20467-s006.xlsx-c5_go_v2023_2_Hs_symbols-Unnamed_1312
Genes (71): TMED2, PTPRN2, THAP7, TAF7L, ZNF70, SLC35E2B, ZMPSTE24, RUNX2, S100A12, TAC1, SMG9, PUM2, PDK4, PLAGL2, TRIM55, TUBD1, SOX4, SNRNP200, TBC1D10B, SACS, RNF5, PTGDR, PHGDH, RIPK2, WNT1, OXCT2, STAT6, RAP1GAP, POU5F2, WDR62, RAD21L1, RBM24, PRCP, SIX1, QARS1, TAF5, TCTA, STK11, SNCG, XRN1, RBCK1, ZNF69, STARD13, UBXN2A, TGOLN2, TICAM1, ZNF675, WARS2, SH3GL2, SLC1A3, TCF12, TRIB3, SPATA2, PPIA, RSPO1, VCAM1, WDR91, SLC23A2, RBMY1F, TWIST2, TRMT11, SULT1A2, SLC4A11, RNF169, STXBP2, RANBP2, ZNF324B, RYR1, RUNX3, SYT5, RAB9A

Column: peerj-13-20467-s006.xlsx-c5_go_v2023_2_Hs_symbols-Unnamed_1313
Genes (72): SAMD9L, TDG, RBM4, PHLDA1, TRMT112, TBC1D10C, WNT11, VCP, SNRPA1, RABGEF1, POU6F1, SLC4A2, TMEM127, ZNF16, WFS1, WDFY2, S1PR2, RYR2, THADA, ZZZ3, SIX2, SLC35E3, TAC3, PDPK1, TUBE1, UBXN2B, TRIM63, SULT1A3, RAP1A, SYT6, TICAM2, THRA, RIPK3, QPRT, OXSM, STARD8, STING1, RNF213, RAD23A, TCF3, SOX8, YKT6, RAP1GAP2, TAOK2, SPCS1, RAP1GDS1, RBMY1J, TRIM11, UBE2L3, TAFAZZIN, PWWP3A, ROCK2, PPIB, PTPRO, SLC39A8, SNF8, SLC1A4, PLAUR, SH3YL1, SMPD1, STK38, STXBP3, RXFP4, RUNX3, PRDM1, ZNF692, ZNF331, ZNF700, RSPO2, PTGER1, WNK1, RBM47

Column: peerj-13-20467-s006.xlsx-c5_go_v2023_2_Hs_symbols-Unnamed_1314
Genes (71): ZNF333, PTPRR, P2RX7, PPM1F, WDR62, RAP1B, UBE3A, POU6F2, SLC35E4, TIFA, RYK, THRB, STK10, TAX1BP3, SNRPB, STMN1, RXRA, TAC4, TYW2, STARD9, TMEM131L, TJAP1, UBXN4, TBATA, PLCG1, TRIM22, RIPK4, RAD50, PID1, WNT3A, TBC1D13, QRSL1, RBP4, SAMM50, RAC1, WNT1, ZNF701, RBM42, PTGER2, RSPO3, SMPD2, SAMSN1, VDAC1, RAPGEF1, WNT11, SHANK1, TRIM71, ROMO1, PRDX1, STXBP4, RAP1GDS1, SLC1A7, PXN, SULT1A4, RYR3, SOX9, ZNF207, RBPJ, SLC4A3, RNF26, SPCS2, ZNF703, TUBG1, TCF4, SIX3, TEK, SNUPN, ZACN, PDXK, SYT7, SLC4A2

Column: peerj-13-20467-s006.xlsx-c5_go_v2023_2_Hs_symbols-Unnamed_1315
Genes (70): TRIM24, STK11, PYCARD, SLC24A1, TKT, P2RY1, PPP1R9B, STXBP5, TBC1D14, WNT3, ZNF324, PLEKHF1, RPL13A, WNT10B, ZC3H14, RSPO4, SLC6A4, RAC2, RNF34, SPCS3, TUBG2, TMEM14A, SNX1, ZNF705A, SIX4, RXRB, TRMT13, RAPGEF2, TIFAB, TIMELESS, RAD51, UBP1, PPARA, SARDH, TCTN1, S100A10, TACC1, SNRPB2, TRPV4, PIGA, SP100, VDAC2, SMPD3, SASH1, TENM4, WNT5A, S100A14, TBC1D20, RNASEL, STMN3, SULT1C3, ZNF334, RAP2A, SLC35G2, PTGER4, RARA, QTRT1, SLC4A4, RBM46, PRDX2, PEAK1, PTPRT, WIF1, STAU2, RBPJL, TBCA, SHANK3, UBXN6, RBPJ, SYT8

Column: peerj-13-20467-s006.xlsx-c5_go_v2023_2_Hs_symbols-Unnamed_1316
Genes (71): UBXN7, PTGFR, SNX10, RBM47, SLC7A1, TRIM27, SYT9, SPG7, PEBP1, SNRPC, TENT5A, STIL, SLC24A2, SARM1, SV2A, WNT9B, RAD51AP1, PYCR1, SMPD4, WNT5A, ZNF335, SBK1, WNK1, TMEM161A, PIGB, TINF2, SKI, TBL3, STOX1, SLC38A10, PPP3CA, VDAC3, RAPGEF2, P2RY6, TBC1D17, SPATA2, TLCD3B, TRMT1L, RTF1, STK39, SHH, SULT1E1, WNT3A, TIGAR, RPL30, RAPGEF3, RBX1, RBPMS, TBC1D21, RNF213, PRDX5, RACK1, S100A8, RARB, ZNF704, TAF4, SLC4A5, PTPRU, RYR2, TDP2, PLEKHN1, PPARD, S100A6, TRUB2, ZNF705B, ZDHHC5, UNCX, ZNF503, QTRT2, RNF43, TUBGCP2

Column: peerj-13-20467-s006.xlsx-c5_go_v2023_2_Hs_symbols-Unnamed_1317
Genes (69): PTPRZ1, WNT4, SARS2, VIPAS39, RARA, TIPIN, SPINK2, STK36, RAPGEF3, SLC7A11, TUBGCP3, WWP1, SYTL1, RAD51B, ZNF705A, SHOC2, PIGC, URI1, S100A8, TEAD3, TLR3, RPL39, SPDEF, STRADA, RTN4, SMPDL3A, TRIM28, ZFYVE27, TERT, ROBO1, ZNF705D, WWTR1, SKIC8, TRMT2A, RARG, SLC4A7, RABGGTA, TIMELESS, SNRPD1, RBM8A, PRF1, TBP, UBXN8, TAF6, ZNF337, SLC39A11, RALA, STMP1, TMEM170B, TSC1, PPARG, PAFAH1B1, RC3H1, RNGTT, SNX11, PRAG1, ZNF541, S100A1, S100A9, WNT1, PYCR2, SV2B, SULT2A1, SBK2, PEX1, PLEKHO2, TBC1D20, PTGIR, SLC24A4

Column: peerj-13-20467-s006.xlsx-c5_go_v2023_2_Hs_symbols-Unnamed_1318
Genes (69): PVR, RBBP4, TBC1D23, SNRPD2, RAD51C, SNX12, RUVBL1, SKIL, WNT5A, TRMT2B, TMEM53, SBK3, ROBO2, SHOX2, TLR7, VPS11, STOML2, SYTL2, UCHL1, STMN1, SLC9A1, RARB, WWP2, PTGS2, RC3H2, TAFA1, ZNF33A, SULT2B1, PRCP, SV2C, PLK1, PAH, TBPL1, S1PR1, SMPDL3B, TSTD1, SPINK5, RABGGTB, ZNF705B, SLC26A4, WNT10B, STRADB, RNLS, PEX6, SLC39A13, TESC, PIGF, RASA2, TECTA, S100A13, S100A9, ZMYND8, TUBGCP4, PYHIN1, PRG2, RPS15A, SPHK1, XDH, TCEA1, TIRAP, TLX1, SLC4A8, ZNF655, TRIM29, SCCPDH, RAMP3, PPARGC1A, USF1, RBMS3

Column: peerj-13-20467-s006.xlsx-c5_go_v2023_2_Hs_symbols-Unnamed_1319
Genes (70): PRDM14, STX4, TLX2, XRCC5, SAR1B, SMUG1, TBX3, PIGG, RARG, RUVBL2, ZNF33B, WNT5B, TUBGCP5, ZNF385A, SULT4A1, PYROXD1, SDCBP, ROCK1, REL, VPS16, TAFA2, USF2, RAD51D, PVRIG, PLK2, SNX13, TESPA1, WNT11, TKFC, UCHL3, TLR8, ZNF705G, RECK, SPOCK1, SLC4A9, ZNF705D, SPHK2, TBC1D5, SLC26A5, RASA3, SNRPD3, PTH, RAN, IFT70A, PRKCD, SCO1, TMEM64, SYTL3, ZNF830, SHTN1, TENM1, PAICS, RBL1, PPHLN1, WWTR1, PFAS, RAC1, TCIM, S100B, SAA1, RORA, SLAMF8, RBMX, STMN2, TRIM33, SLC39A7, SLITRK1, TRMT44, RPS19, SVOP

Column: peerj-13-20467-s006.xlsx-c5_go_v2023_2_Hs_symbols-Unnamed_1320
Genes (69): TCF21, SART3, RARRES2, PPP1CA, SCO2, TCAF1, UCHL5, RANGAP1, STYXL1, TMEM88, TAFA3, STMN3, TUBGCP6, RBX1, RAD54B, RELA, SYAP1, TFAP2A, TRIM37, STX7, PANK1, RAC2, ZNF34, QRFPR, SLC29A1, SIAH1, PFKFB1, ZNF804A, PLK3, SUMF1, WNT7A, RPGRIP1L, PTK2, RASA4, SLC50A1, USF3, SMURF1, ZNF706, XBP1, SAP130, SYTL4, ROCK2, TENM2, WNT2, REL, XRCC6, RBL2, SEMA4D, SLC45A3, TLX3, SNRPE, SLITRK2, PREX1, SLC39A9, SNX14, ZPR1, S1PR1, SPRY2, SPOCK2, RYK, TLR1, PIGH, TRMT5, TLR9, PRKCE, QARS1, VPS18, TCOF1, RPS6KA3

Column: peerj-13-20467-s006.xlsx-c5_go_v2023_2_Hs_symbols-Unnamed_1321
Genes (71): TAFA4, PRKCQ, TMPO, TXNDC9, STMN4, QRICH1, UFD1, XBP1, SNX15, XDH, SASH3, WNT2B, SPOCK3, RC3H1, ZSCAN21, ROR1, SVBP, RPH3AL, PANK2, ZNF746, RPS6KB1, SYTL5, RAD54L, ZPR1, SLC46A2, USP16, SNAP29, RBM23, YES1, SNRPF, TRMT6, SYDE1, SLC51A, PIGK, TLR10, TCF23, ZNF341, PTK2B, RELA, PLK5, RASL11B, ZNF705G, PPP1CB, TFE3, TRIM6, RANGRF, SIN3A, VPS25, SEMA7A, TTK, STXBP1, TENM3, TMEM278, TDP2, RAMP1, RELB, SCP2, TM4SF20, SYNJ1, SLC2A4, SLC50A1, SAP30, PRICKLE1, PFKFB2, SPTLC1, RAC3, S1PR5, RYR2, SLITRK3, RASA4B, TCAF2

Column: peerj-13-20467-s006.xlsx-c5_go_v2023_2_Hs_symbols-Unnamed_1322
Genes (71): YWHAG, ZNF749, TENM4, PRKCZ, SYAP1, TMPRSS6, SLC66A2, TCFL5, XCL1, RB1, WNT3, SIPA1L1, SNAPIN, SLC4A11, SNRPG, TECPR2, SQSTM1, RAMP2, ROR2, RAP1A, RERE, PTK6, TRO, PFKFB3, TRMT61A, PLSCR1, XPNPEP1, RPSA, PPP1CC, S100A8, ZW10, PANK3, STMND1, RPS19, SNX16, SDHA, UFL1, PIGL, RASAL1, ZWINT, TTL, RACK1, ZNF343, SAP30L, SEPHS1, SPON1, SALL1, SYDE2, TFPT, CNOT12, USP21, SLC45A2, SYNJ2, RAD9A, SCARA5, RAD18, TM6SF2, RC3H2, RELL1, TAFA4, TLR2, ZNF707, TAFA5, PRKCA, STXBP2, TENT4A, SLC51B, RBM3, SLK, VPS26A, UBN1

Column: peerj-13-20467-s006.xlsx-c5_go_v2023_2_Hs_symbols-Unnamed_1323
Genes (69): TNP1, ZWILCH, TAMALIN, TTLL1, REST, RCOR1, SDHAF1, PPP1R10, RBBP4, TAFAZZIN, SAMD14, USP22, RAD9B, SLURP1, RASAL3, ROS1, TG, TENM1, SNCA, YWHAZ, TAOK2, SUPT6H, TRMT61B, PRKD1, SNX17, PRKCD, WNT3A, PANK4, RELL2, SCARB1, UGGT1, SART1, ZNF708, PIGM, RAD23A, SKIL, SLC4A10, TENT4B, ZNF750, TLR3, PTK7, RBM39, SLC4A2, SEPHS2, SRA1, XPO1, TM7SF2, SLC5A1, SLC9A7, SYDE1, VPS26B, XCL2, TMSB4X, S100A9, RAD1, ZNF345, PFKFB4, SPOP, RAMP3, TCP1, RPS3, RAP1B, PLSCR3, UBR4, SYN1, RRP1B, TRPS1, TGFB2, STRIP1

Column: peerj-13-20467-s006.xlsx-c5_go_v2023_2_Hs_symbols-Unnamed_1324
Genes (68): SCD, REL, VPS28, TCP11, RAD17, YME1L1, SDHAF2, TNF, TRMT9B, PIGN, SERPINB3, TERF1, SASH1, SLC52A3, SNU13, ZNF347, SYDE2, SPOPL, PTPN1, SMAD3, TMBIM4, TAMM41, PRKCE, PRKDC, SLC6A4, ZAP70, RPS6KA1, TGFB1, RELN, PAPSS1, PPP1R12A, ZWINT, S100B, RSAD2, SUSD4, PLXND1, TTLL11, SYN2, SRC, ZNF709, UGGT2, RARA, TLR4, PFKL, UBXN2B, SLC9A8, UTF1, RBMX, SKOR2, ZNF75A, TRPV1, XCR1, RET, TERF2, TGFBR1, TAPBP, RASD2, SND1, TNP2, RBBP5, RAD23B, SNX18, WNT4, TAP1, SLC5A10, RAE1, SARM1, STRIP2

Column: peerj-13-20467-s006.xlsx-c5_go_v2023_2_Hs_symbols-Unnamed_1325
Genes (69): SMAD6, TOP1, UXT, ZNF764, SNX9, WNT5A, RELB, ZBED3, TBC1D10A, ZNF35, PIGO, SYK, S1PR2, VPS29, YOD1, RET, UHRF1, TRMU, ZNF71, TCP11X1, SLC6A1, SLPI, RASGEF1A, TERT, TGFB2, TMBIM6, TEX261, SRPK2, RBBP7, TLR5, RALA, PRKCI, PPP1R7, TGIF2, RFC1, SUGT1, SLC11A2, TRPV4, SASH3, PROC, RAD51, TAP2, SCGN, RPS6KA6, RBPJ, SVEP1, UBXN6, PMAIP1, SERTAD1, PFKM, RPS6KA2, SNF8, SATB2, RAP1GDS1, PTPN11, SYN3, RAD18, SLC5A11, RTN4, XG, SDHAF3, TBL1XR1, SPPL2A, TTLL13, PAPSS2, RARB, TNFAIP1, SNX19, SLC6A6

Column: peerj-13-20467-s006.xlsx-c5_go_v2023_2_Hs_symbols-Unnamed_1326
Genes (68): RTP4, TEX10, WNT5B, SOAT1, RFX2, SMAD7, TSC22D4, VPS33A, ZNF710, ZC3H12A, TRNT1, SLC12A5, RAD21, SMAD6, TBC1D10B, SESN2, SCAMP5, PARG, RPS6KA3, SRPX, TBXAS1, RESF1, TAPBP, SZT2, RETN, TTLL3, PPP2CA, TNFAIP3, SNX2, SCARB2, TOX4, SLC6A3, RAG1, SALL1, PIGP, PTPN2, TGFBR1, RPS6KB1, PRKCQ, RASGRF1, PML, UMOD, SYNC, TH, RARG, TFG, SNRNP70, RAPGEF3, RBPJL, RBFOX2, ZDHHC2, PFKP, RALB, TMC6, SUN1, SLC5A12, SPPL2B, SLC7A10, PROK2, SDHAF4, SCN7A, ZNF350, SWAP70, VAX1, DRC5, TLR6, ZNF77, YTHDF1

Column: peerj-13-20467-s006.xlsx-c5_go_v2023_2_Hs_symbols-Unnamed_1327
Genes (69): VPS33B, PARK7, TLR7, TP53, SRSF6, SMARCA2, S100A12, RECK, TSG101, SYK, VAX2, SCD, RFX3, PIGQ, RAPGEF4, ZNF777, SNX14, SLC7A5, TDRD1, SPPL2C, REST, PRKCZ, PMP22, RRM2B, ZNF354A, TMC8, SCEL, RC3H1, ZFP91, TARM1, WNT6, RBM14, SLC23A2, TTLL4, PRSS2, ZNF711, RASGRF2, THAP11, SYNDIG1, TAB1, TNFAIP6, SCARF1, RAD21L1, UPF1, TGFBR2, RALY, PFN1, SOAT2, SUN2, TGFB1, TRPT1, SMO, TBC1D10C, TFIP11, UNC119, YTHDF3, PPP2CB, ZER1, SLC6A4, SFN, RPS6KA4, SDHB, RAN, SLC5A2, PTPN22, SCNN1A, SNX20, TECR, RFNG

Column: peerj-13-20467-s006.xlsx-c5_go_v2023_2_Hs_symbols-Unnamed_1328
Genes (69): RRN3, TGFBRAP1, WNT7A, TMCC1, SCLT1, SLC5A3, RAD23A, ZNF778, SMPD3, SCIMP, RGCC, SOD2, SCG5, TP63, RANBP1, PTPRA, VPS35, S100A14, TBP, ZNF354B, TIPE1, SCNN1B, SVIL, TRRAP, TGFBR3, SLC7A11, SLC9B2, TGS1, PGD, PPP2R1A, RASGRP1, PIGS, TAB2, TTLL5, PRKD1, SLC25A46, ZNF713, RBM4, TBC1D14, RAMAC, SPPL3, TSHZ3, RCC1, REG1A, PARP1, SNX21, SMARCA4, ZFAND2A, ST3GAL1, UPF3B, UPF2, RASL10B, SFRP1, RFPL1, TLR8, ZC3H12A, ZFYVE28, SYT11, RPS6KA5, THOC2, TDRD12, TECRL, SYNE1, RFX4, SDHC, PRSS3, SNX18, VDR, PNMA1

Column: peerj-13-20467-s006.xlsx-c5_go_v2023_2_Hs_symbols-Unnamed_1329
Genes (69): TBC1D17, RFX5, TAF7, RCOR1, SLIT1, ZFAND2B, PRTN3, SFRP2, RGS2, USH1G, TSPO, REG1B, THEM4, PNMA2, PGK1, TLR9, ZGPAT, RBPJ, SLC39A12, SLC5A4, ZNF785, TCIM, TP73, RTEL1, SCN3B, THAP1, PIGT, UPF3A, WNT7B, SNX22, RBM22, TDRD5, SWAP70, PTPRC, RARA, TACR1, TRUB1, TNIP1, SDHD, SCN11A, ZEB2, VPS36, ZNF714, SLC8A2, RAMACL, RFPL2, TEK, SCGN, SMARCB1, SYNGAP1, SMPD4, RAD23B, PRKD2, TMCC2, RASGRP4, SPRTN, TTLL6, VENTX, SNX25, PPP2R5A, PARP10, SCNN1D, ST6GAL1, THRB, S100A7, ZNF354C, RPS6KA6, SORL1, TGIF2

Column: peerj-13-20467-s006.xlsx-c5_go_v2023_2_Hs_symbols-Unnamed_1330
Genes (68): SNX30, RCSD1, RBM4, ST8SIA2, SOST, PRKG1, SDS, WT1, TBC1D20, TPRX1, REG3A, SCN1B, TNIP3, SLIT2, RPS6KB1, RAD50, CRIPTO, SCN10A, TMCC3, ZNF716, RBPMS2, SMARCC1, ZNF592, ZMPSTE24, USH2A, PNMA3, RFPL3, PSEN1, SLC9A6, THOC1, VEZF1, TEX2, THAP2, TANK, SNX24, SNAP25, PPP2R5C, RASA1, RASIP1, ZMYND8, TDRD6, RTKN2, PGK2, TAFA3, SCRIB, TSPYL2, THY1, TMBIM6, S100A8, TTLL7, SYNGR1, SLC8A3, PARP16, RANBP10, SCNN1G, UPF3B, VPS37A, ZNF79, PTPRE, PIGU, TRUB2, RFX6, SGK1, RIDA, SYDE1, SLC5A5, TGM2, SPSB1

Column: peerj-13-20467-s006.xlsx-c5_go_v2023_2_Hs_symbols-Unnamed_1331
Genes (69): VPS37B, CRIPTO3, TREX1, RAD51, WWTR1, TGFB1, S100A9, TMCO1, SOX9, VGLL1, THOC2, PIGV, SLIT1, THBS1, RANBP2, SCT, TAOK2, RIF1, TBC1D23, PRKX, ZNF717, RTN4R, PNMA5, ZNF268, RFPL4A, THUMPD3, SCRIB, USO1, SNAP29, PTPRK, SNX25, TTF1, SPSB2, TSEN15, SYNE2, PGS1, USE1, TDRD7, PSG3, STAMBP, TIAM1, RASSF1, TNN, SYNGR2, RPS6KB2, RBX1, SLC5A6, SGK2, REC8, SCN1B, PPP4C, TMED2, REG3G, ZNF418, SLITRK6, SNX32, PARP9, ZNF675, ZNF358, SCO1, TTLL8, TAL1, SECISBP2, ZNF8, SMARCC2, RBP4, RASSF2, RFXANK, SLITRK1

Column: peerj-13-20467-s006.xlsx-c5_go_v2023_2_Hs_symbols-Unnamed_1332
Genes (68): RIPK1, RDX, RPS6KC1, REG4, TIAM2, RFPL4AL1, PARS2, SNX33, TWIST1, ZNF362, RFXAP, ZNF718, SCRT1, PIGW, SMARCD1, SCO2, ZNF598, TESPA1, PTPRN, SAMD9, ZNF304, PPP4R2, PRM3, USP2, RCVRN, SLIT2, TIMM13, RANBP9, RTN4RL1, TTLL9, SCN2B, SMAD1, SYNE3, VGLL2, TH, TRIM24, POLB, SLC5A7, SNX27, SNAPIN, SCX, TNR, RB1CC1, VPS37C, TBC1D24, THBS2, RELA, SELENOO, TDRD9, RASSF2, TSEN2, ZNF827, PSG9, RAD51AP1, SYNGR3, TMED1, TMEM126A, SPSB3, XBP1, SGK3, THOC3, SLURP1, STAT1, TAP2, TAOK3, SPAG1, USP13, PHGDH

Column: peerj-13-20467-s006.xlsx-c5_go_v2023_2_Hs_symbols-Unnamed_1333
Genes (67): RELL2, USP14, RGCC, RBCK1, SCT, SPAST, RET, SGMS1, SDCBP, TLX2, RANGAP1, TNS2, STAT5B, SLC5A8, SCRT2, ZNF580, ZNRF1, TARBP2, ZNF721, ZNF366, SMAD2, TMEM161A, TRIM28, TF, SPSB4, TMED10, PTPRN2, PPP4R3B, RECQL5, TBC1D2B, SMARCD2, RAD51B, SYNGR4, SMR3A, TIMM44, SEPTIN4, POU3F3, PC, RASSF4, SNX4, RUBCN, ZNF846, SCN3B, TDRKH, RDX, PSMA1, VPS37D, THEM4, PROP1, RPS6KL1, SNTB2, VHL, TTN, SAMHD1, RFX6, TWIST2, PIGY, TSEN34, TAPBPL, SLIT3, THOC5, PHKG1, SYNM, THBS4, XKR8, USP20, SNX3

Column: peerj-13-20467-s006.xlsx-c5_go_v2023_2_Hs_symbols-Unnamed_1334
Genes (67): SERAC1, ZNF367, USP33, TLX3, SELENOK, ZNF609, SCTR, RARS1, RGS14, RRM1, PCBD1, SQSTM1, SAP30, REG1A, USP17L24, SLITRK1, POU3F4, SMR3B, SYNPO, TRPS1, SNX1, TMEM259, ZNRF2, THEM5, PROX1, SPIDR, SCYL1, TOB1, REPIN1, XRCC2, SNX30, THPO, TFF1, ZNF722, PHKG2, TDRP, RAD51C, TARBP2, SCN4B, VPS39, PXN, TUBA1A, THOC6, VSX1, PIGZ, SMARCD3, RGMA, SYNJ1, TXN, STIL, RUNX2, TSEN54, TMED2, RBX1, REEP2, ZNF85, PRAME, SGMS2, SMAD3, SNX5, SLC5A9, PSMA6, TMA16, TAX1BP3, TBC1D4, RB1, RNASEH2B

Column: peerj-13-20467-s006.xlsx-c5_go_v2023_2_Hs_symbols-Unnamed_1335
Genes (66): RB1, ZNF875, SNX17, SMARCE1, TXNIP, SYNPO2, SESN2, THY1, VSX2, TRRAP, TSN, RB1CC1, STK17A, PI4K2A, SNX6, PRC1, VPS41, REG1B, TUBA1B, RC3H1, SLC66A1, SH2D3A, TBC1D1, TBC1D5, SCX, SNAI2, TMED3, POU4F1, SNX31, RSKR, SCN5A, TMC1, TMEM33, SPIRE1, SRC, PIK3C3, RGS4, TMEM179B, SCYL2, SMAD4, REEP5, TARM1, XRCC5, TEAD3, THOC7, RAD51D, ZNF703, SYNJ2, RUVBL2, SELP, RERE, TFF2, ZNF37A, RGMB, PSMB4, RNASEL, PRPF40A, ZNF723, PCBD2, USP44, ZNRF3, SAP30BP, SLITRK2, THNSL2, TP53, PYCARD

Column: peerj-13-20467-s006.xlsx-c5_go_v2023_2_Hs_symbols-Unnamed_1336
Genes (67): SNX9, RB1CC1, RC3H2, POU4F2, UVRAG, USP19, WBP2, SLITRK3, SNX7, TIMM10, TG, SNAP25, TUBA1C, RGR, STK17B, ZNRF4, RNF125, XRCC6, VPS8, TBC1D8B, PCCA, RYK, SCRIB, TMED4, SCYL3, SYNPO, ZP3, RHEB, TSNAX, SH2D3C, REEP6, TBC1D10A, SNX32, PI4K2B, REG3A, PINK1, THRA, SEC24A, RTCA, TMSB4X, SFXN1, TMEM106B, SEMA4A, TIAM1, RAB10, ZNF382, RAD52, PSPC1, REST, SMAD5, ZNF724, ZNF891, TASL, TMUB1, PRR5L, SARM1, SNAI2, SRGN, PRDM10, U2AF2, TSHZ1, TEAD4, RBBP4, TP63, SYNPO2L, SPIRE2, RHOG

Column: peerj-13-20467-s006.xlsx-c5_go_v2023_2_Hs_symbols-Unnamed_1337
Genes (67): SNED1, RHOQ, THRSP, WBP2NL, ZNF91, PSTPIP1, VTI1A, RTEL1, POU4F3, SPTA1, TMED5, SLITRK4, RBBP8, SAA1, RELN, UBE2D1, SASH1, SYNPR, REG3G, TSHZ2, SNX33, SEMA4D, TNP2, TBC1D10C, SLC6A1, TACC1, RHO, TIAM2, TPBG, SFXN2, TSR1, RHOA, ZNF726, RCAN1, RBBP4, TEX261, SOD3, SELENOK, RNF128, SDC2, YAP1, TMEM108, RICTOR, PI4KA, RAD54B, SNCA, TNC, PCCB, TIMM10B, ST14, SMAD6, RAB11B, USP25, PRDM7, ZRANB1, ZNF383, TUBA3C, SCT, PIWIL1, TEKT2, PRSS3, TGFA, SH3BP5, STK26, UXT, TBC1D10B, SNX9

Column: peerj-13-20467-s006.xlsx-c5_go_v2023_2_Hs_symbols-Unnamed_1338
Genes (67): STK3, SPTAN1, REM1, TPBGL, TEKT3, WDR43, RNF139, TOE1, ST18, TACC2, RHOC, SNX4, PRSS37, SMAD7, RAB11FIP2, RELA, SLC6A11, TIE1, RCN3, VAPA, SCTR, VTI1B, RIGI, SOCS1, TIMM13, SAG, RIDA, TBC1D10C, TF, MTCL2, PTAFR, TMED6, ZNF93, PIWIL2, TSHZ3, SOBP, SLITRK5, PPARA, SORCS1, TSR2, ZSWIM8, RAD54L, TIPARP, SEMA5A, RBBP5, ZNF384, PRDM9, UBE2D3, YBX3, ZNF727, USP26, SYP, RING1, SH3BP5L, PCK1, SELENON, PI4KB, SFXN3, TGFB1, TUBA3D, TNF, SDC4, TMEM132E, RUNX1, RBL1, SBNO2, TBK1

Column: peerj-13-20467-s006.xlsx-c5_go_v2023_2_Hs_symbols-Unnamed_1339
Genes (63): RBBP7, VIM, SLC6A12, RIGI, RAD9A, PIWIL3, SCARA3, RIPK1, TFG, WDR77, TOP1, SLITRK6, SFXN4, RDX, PRIM1, ZAP70, SH3GL2, RNF139, RICTOR, PCK2, USP28, SOCS5, ZNF728, SCYL2, TEKT4, SEMA7A, TMED7, TPRG1L, TJP1, UBE2I, TNFAIP3, ZP3, SOD1, TIMM17A, CDC50A, TACC3, TBC1D12, RAB11FIP5, TLCD3B, ZNF385D, TGFB1I1, PPARD, SDCCAG8, TBX21, SAMHD1, MTCL3, SELENOS, PIF1, ZYG11B, VTN, SORL1, PTGDR, SNX5, SMAP1, STK4, REN, RUNX2, SYPL1, RNF216, SPTB, RBL2, TUBA3E, TSR3

Column: peerj-13-20467-s006.xlsx-c5_go_v2023_2_Hs_symbols-Unnamed_1340
Genes (66): UBQLN4, TNC, RERG, SDC1, SCARB1, TUBA4A, TCF7, TM6SF2, SELENOT, PRIM2, RAD9B, SYPL2, TBC1D13, RNH1, TFR2, TGFB2, REST, SOCS6, SERP1, SMARCA2, STAM, TIMM17B, PPARG, ZBED2, RAB13, WIZ, RUNX3, TLE6, SLC6A13, SNX6, RIMS1, PRSS55, TPT1, REL, TACR1, TSSC4, SDK1, SFXN5, SAMSN1, SORT1, SPTBN1, RBCK1, SHPK, RBM14, ROBO1, ZNF729, ZNF391, VWC2, SMAD4, USP33, ZSCAN10, PIWIL4, RIOK1, RIPK3, TNFAIP6, PTGER1, STK40, TERB1, TOP2A, TMED9, PIK3C2A, VPS37A, SORD, TSPY1, PCSK9, SOD2

Column: peerj-13-20467-s006.xlsx-c5_go_v2023_2_Hs_symbols-Unnamed_1341
Genes (65): RBM38, TUBA4B, TMEM106C, SNX7, RNPS1, RUVBL1, ROBO2, TACSTD2, TIMM21, PRSS56, PIK3C2B, SDK2, TFRC, STPG1, TERB2, SOST, TCIM, PPARGC1A, TSPY10, SEPTIN4, SIK1, RIOK2, USP38, SMARCA4, VWC2L, TOP2B, RETN, WNT3A, ZBED3, PDE10A, SORCS3, RAB31, SERPINB3, SAP130, SCARB2, TNFRSF21, TIPE2, TLR2, SYT1, RBM15, REST, PTGER2, TTF2, PRIMPOL, RIT2, SORBS1, UHRF1, SORL1, TRABD2A, TBC1D14, SGK1, RELA, RIMS2, VPS41, SLC6A14, RADX, TGFB3, ZNF394, ZNF730, PKM, SDCBP, SPTBN2, TM7SF2, STAM2, SMO
